Paper: PMC11991257
Gene lists read by software from the paper's tables and supplementary files (Rummagene). Names were converted to human gene symbols, whatever the organism studied; row order is not kept.

Column: polymers-17-00884.nxml-Table_1-Chitosan; polymers-17-00884.nxml-Table_2-Chitosan; polymers-17-00884.nxml-Table_3-Chitosan; polymers-17-00884.nxml-Table_4-Chitosan; polymers-17-00884.nxml-Table_5-Chitosan
Genes (5): C3, C4A, C5, C6, C2
